Source: Rummagene, which extracts columns of genes from supplementary tables. Genes are given as human symbols even where the study used another organism, and not in the table's order.

Genes (112): HGH1, COL22A1, ADCK5, LYPD2, TRAPPC9, WDR97, KCNQ3, RPL8, GRINA, CHRAC1, ZFAT, VPS28, HSF1, PHF20L1, CYP11B1, HHLA1, ZFP41, DENND3, EPPK1, CYC1, NRBP2, TOP1MT, AGO2, ADCY8, PUF60, GML, ZC3H3, CATSPERQ, PTP4A3, ZNF623, GPT, LY6D, KHDRBS3, THEM6, GPIHBP1, LY6E, ZNF707, ZNF250, SLA, SCX, SCRT1, GFUS, OPLAH, ZNF251, SCRIB, FOXH1, COMMD5, EXOSC4, LY6H, JRK, MAFA, SLC45A4, BOP1, SLURP1, RECQL4, SACK1H, NDRG1, C8orf82, FBXL6, FAM135B, TG, PLEC, ARHGAP39, NAPRT, C8orf33, PTK2, ZNF696, GLI4, TMEM71, DNAAF11, MAF1, KIFC2, RHPN1, MAPK15, LRRC14, PPP1R16A, GSDMD, ZNF16, PSCA, CCN4, CCDC166, OC90, SLC52A2, PARP10, SHARPIN, KCNK9, ST3GAL1, TIGD5, ZFTRAF1, LY6K, ADGRB1, MROH1, ZNF7, CPSF1, GPAA1, GPR20, TSNARE1, CYP11B2, LRRC24, EFR3A, DGAT1, ZNF517, SLC39A4, PYCR3, SLC33A2, LYNX1, EEF1D, MROH6, SPATC1, ARC, ZNF34, TONSL
Column: NIHMS750014-supplement-5.txt--8q24_3
Caption: RNA-seq data (See Supplementary Note 1, Supplementary Figure 1 and Supplementary Tables 2 and **3**)

Genes (13): CLEC2L, TBXAS1, UBN2, KLRG2, SLC37A3, KDM7A, HIPK2, LUC7L2, ZC3HAV1, MKRN1, PARP12, RAB19, IFT56
Column: NIHMS750014-supplement-4.txt--7q34
Caption: samples with WGS or RNA-seq data (See Supplementary Note 1, Supplementary Figure 1 and **Supplementary Tables 2**)

Genes (78): CEND1, PIDD1, MUC5B, ASCL2, MUC6, TNNI2, CTSD, INS-IGF2, IFITM5, PHLDA2, SCGB1C1, RASSF7, HRAS, NAP1L4, IFITM3, IFITM2, MUC2, DRD4, TSPAN32, TSSC4, PNPLA2, IFITM10, MOB2, BET1L, EPS8L2, DUSP8, CDHR5, KRTAP5-6, TNNT3, TSPAN4, CDKN1C, IFITM1, LSP1, KRTAP5-5, TH, INS, RIC8A, PTDSS2, CRACR2B, TOLLIP, SYT8, CIMAP1A, IRF7, MRPL23, KRTAP5-4, KCNQ1, TRPM5, TALDO1, B4GALNT4, C11orf21, SLC67A1, SIGIRR, CD151, CD81, RNH1, LRRC56, KRTAP5-1, TMEM80, KRTAP5-2, PHRF1, ANO9, PGGHG, RPLP2, CHID1, SCT, GATD1, IGF2, POLR2L, AP2A2, SLC25A22, PSMD13, NLRP6, PKP3, DEAF1, SIRT3, BRSK2, LMNTD2, KRTAP5-3
Column: NIHMS750014-supplement-4.txt--11p15_5
Caption: samples with WGS or RNA-seq data (See Supplementary Note 1, Supplementary Figure 1 and **Supplementary Tables 2**)

Genes (57): UCKL1, BHLHE23, STMN3, MTG2, ZNF512B, DIDO1, COL20A1, SRMS, HELZ2, SAMD10, PCMTD2, OGFR, ADRM1, NTSR1, LIME1, DNAJC5, RBBP8NL, ARFGAP1, SLCO4A1, CABLES2, TCFL5, PTK6, LAMA5, PRPF6, ARFRP1, SLC17A9, ABHD16B, RGS19, LKAAEAR1, MYT1, RTEL1, EEF1A2, OPRL1, NPBWR2, YTHDF1, MRGBP, BIRC7, PPDPF, TCEA2, GMEB2, CHRNA4, GATA5, KCNQ2, NKAIN4, SOX18, COL9A3, TPD52L2, ZGPAT, GID8, OSBPL2, SLC2A4RG, TNFRSF6B, C20orf204, HRH3, RPS21, FNDC11, ZBTB46
Column: NIHMS750014-supplement-4.txt--20q13_33
Caption: samples with WGS or RNA-seq data (See Supplementary Note 1, Supplementary Figure 1 and **Supplementary Tables 2**)

Genes (138): HBM, TSR3, FAM234A, PKMYT1, METTL26, CCNF, MPG, FLYWCH2, CRAMP1, BRICD5, PTX4, PRR35, NDUFB10, CACNA1H, ABCA3, NTHL1, ZSCAN10, PRSS33, PGAP6, SPSB3, PRSS27, CASKIN1, TPSB2, LMF1, CLCN7, BAIAP3, HCFC1R1, HBQ1, TPSG1, HBA1, HAGHL, NPW, JMJD8, TPSAB1, METRN, ZNF213, HS3ST6, CLDN6, TPSD1, AXIN1, PRSS41, RPL3L, NOXO1, UBE2I, RHBDL1, STUB1, FBXL16, RGS11, MRPS34, IGFALS, LUC7L, NME3, RNF151, TBC1D24, SNRNP25, SRRM2, NHERF2, CLDN9, GNPTG, CIAO3, HAGH, ECI1, PAQR4, RAB26, PDIA2, CHTF18, DECR2, HBA2, CCDC78, WDR24, NME4, RNPS1, POLR3K, TNFRSF12A, UNKL, KREMEN2, RHBDF1, MCRIP2, PIGQ, C1QTNF8, IFT140, PKD1, E4F1, PDPK1, HBZ, NTN3, ZNF205, EME2, UQCC4, MEIOB, PRSS22, PRSS21, CEMP1, GFER, MAPK8IP3, ELOB, RPUSD1, ANTKMT, MMP25, MLST8, PGP, RPS2, NPRL3, TRAF7, TELO2, TBL3, CAPN15, NHLRC4, ZG16B, AMDHD2, RHOT2, MSLN, RAB11FIP3, CCDC154, ZNF598, BICDL2, TMEM204, GNG13, SSTR5, TEDC2, NUBP2, IL32, SYNGR3, KCTD5, MSRB1, FLYWCH1, WFIKKN1, GREP1, DNASE1L2, ATP6V0C, THOC6, ARHGDIG, SOX8, TSC2, RAB40C, MRPL28, FAHD1, WDR90
Column: NIHMS750014-supplement-4.txt--16p13_3
Caption: samples with WGS or RNA-seq data (See Supplementary Note 1, Supplementary Figure 1 and **Supplementary Tables 2**)

Genes (92): SLC33A2, GML, LRRC14, LRRC24, GPR20, PTP4A3, ZNF251, GSDMD, PPP1R16A, PLEC, TSNARE1, GPAA1, FBXL6, KIFC2, ZNF696, ZNF707, LY6D, CYP11B2, GPT, SHARPIN, EPPK1, SLURP1, SPATC1, ZNF623, ZNF7, TIGD5, CYP11B1, LYPD2, C8orf33, PSCA, HGH1, BOP1, MROH1, EXOSC4, PUF60, ARC, SCX, DENND3, GLI4, LY6K, PYCR3, ZNF16, LYNX1, ZC3H3, GPIHBP1, GFUS, WDR97, EEF1D, SCRT1, AGO2, VPS28, ZNF517, CATSPERQ, CCDC166, SACK1H, RPL8, C8orf82, LY6E, ZFTRAF1, NRBP2, SLC45A4, RECQL4, SLC52A2, ZNF34, MAPK15, JRK, TOP1MT, PARP10, SCRIB, THEM6, FOXH1, PTK2, ARHGAP39, RHPN1, MAF1, MROH6, ADCK5, ZNF250, GRINA, TONSL, LY6H, NAPRT, SLC39A4, ADGRB1, OPLAH, CYC1, ZFP41, MAFA, HSF1, CPSF1, DGAT1, COMMD5
Column: NIHMS750014-supplement-4.txt--8q24_3
Caption: samples with WGS or RNA-seq data (See Supplementary Note 1, Supplementary Figure 1 and **Supplementary Tables 2**)

Genes (24): PLEKHG4B, CCDC127, SLC9A3, AHRR, SLC6A18, NKD2, LRRC14B, SLC6A3, IRX4, MRPL36, EXOC3, NDUFS6, TERT, CLPTM1L, LPCAT1, SLC12A7, TRIP13, SLC6A19, ZDHHC11, BRD9, PDCD6, SDHA, CEP72, TPPP
Column: NIHMS750014-supplement-4.txt--5p15_33
Caption: samples with WGS or RNA-seq data (See Supplementary Note 1, Supplementary Figure 1 and **Supplementary Tables 2**)

Paper: PMC4767685
